Gene lists read by software from the paper's tables and supplementary files (Rummagene). Names were converted to human gene symbols, whatever the organism studied; row order is not kept.

Genes (413): ACTBL2 ACTMAP ADAMTS1 ADGRB3 ADGRL2 AMOT ANKEF1 ANKRD10 AOPEP ARC AREG ARHGAP28 ARHGEF26 ARHGEF6 ASXL3 ATF3 ATP1B3 ATP2B4 ATP9A AVPI1 BCOR BLTP3A BRCA2 BRINP3 BTBD8 BTG2 C17orf58 C1orf21 C2CD2L CA8 CABLES1 CALB2 CAMK2D CAMKK1 CASP9 CCDC121 CCDC30 CCN1 CCN2 CD55 CD68 CDIN1 CDK14 CDK6 CEMIP CEMIP2 CEP290 CFAP263 CGA CHGB CHMP1B CIMIP7 CIT CITED1 CLU COLEC12 CORO1A CPEB2 CROT CSH2 CSRNP1 CTH CTPS2 CYP4F2 CYP4V2 DACH1 DAPK1 DDIT4 DENND10 DGKK DHRS3 DIS3L DIXDC1 DKK1 DLG3 DNAJC3 DOCK11 DPH5 DPY19L2 DST DTNA DUSP1 DUSP19 DUSP5 DUSP8 DZIP3 EDA2R EGR1 EHHADH ELL2 ELMOD1 ELOVL6 EML5 EMP1 EN2 EPB41L4A EPHA2 EPHA7 EPOP ERO1B ERRFI1 ERVW-1 ETNPPL ETV5 FAAH2 FAT4 FCGR3B FGFRL1 FKBP2 FLRT3 FMO4 FOS FOSB FOSL1 FOSL2 FOXF2 FOXP1 FOXP2 FRRS1L GABRQ GADD45B GALR2 GCH1 GEM GFPT2 GIN1 GLA GNG5 GPAM GPAT3 GPR3 GPR50 GPRC5A GPRIN3 GPX8 GRB14 GREB1L GSE1 GSTA3 GSTT4 GUCY1A1 GUCY1B1 H2AC25 H4C2 HBEGF HERPUD1 HEXIM1 HLA-DRA HNRNPA1L2 HNRNPA3 HOMER1 HOXA13 HOXA2 HOXB3 HOXB5 HOXC9 HOXD3 HSPA1B HSPA5 IER2 IFFO2 IFT88 IKBKE IL6R INHBA INSIG1 IQGAP2 ITGA2 ITGA8 ITPKC IZUMO1R JUN JUNB JUND KAT6B KBTBD7 KCTD12 KCTD13 KCTD19 KDM6B KIF13A KIF5A KIT KLF12 KLHL14 KNTC1 KRABD2 KREMEN1 KRTAP10-4 KRTAP19-1 KRTAP9-7 LGALS13 LIG3 LNP1 LONRF3 LRP2 LRRC34 LRRC37B LSR LYPD1 MAFB MAML2 MANF MAOA MAP2K6 MAP3K5 MAP4K1 MAPDA MBOAT1 MBOAT2 MECOM MED27 MEIS2 MET MFSD12 MFSD2A MLLT3 MMP10 MMP13 MSANTD1 MTMR7 MTNR1B MXD1 MYDGF NCF1 NCOA2 NDNF NDRG1 NEFL NEFM NEU1 NFIA NFIB NFIL3 NFKB2 NIPA1 NIPAL1 NLRX1 NPPC NPTX2 NR2F2 NR3C2 NR4A1 NR4A2 NR4A3 NRARP NRP1 NTS NUAK1 NYNRIN OR2L3 OSTN PARP4 PBX1 PCDH7 PCF11 PCK1 PDE10A PDE5A PDIA3 PDIA4 PGGT1B PIM2 PLAUR PLCH1 PLEKHA2 PLEKHG1 PLK2 PLXDC2 PMAIP1 PMS1 PMS2 PNP PNPLA8 POGZ PPEF1 PPM1H PPP1R15A PRAMEF11 PRAMEF6 PREX2 PRTG PSG3 PTGR3 PTGS2 PTPN14 PUS10 PUS7L PVR RAD51D RARB RBP5 RELT RGCC RGL1 RGS16 RHEBL1 RHOBTB1 RMI1 RNASE3 RNF122 RNF213 RPGRIP1L RUNX1T1 SACK1B SACK1G SAMD12 SAT1 SCN9A SCRN1 SDC4 SDF2L1 SEMA3A SEMA3D SERPINB4 SERTAD1 SERTAD4 SGK1 SGMS2 SIK1 SIM1 SLC16A9 SLC19A2 SLC24A1 SLC3A2 SLC44A5 SLC49A4 SLC6A17 SLC7A2 SLCO5A1 SLITRK5 SMAD6 SMAD9 SOD2 SPG11 SPRR1B SPRR2F SPRY4 STEAP1 STX11 SULF2 SULT1C4 SV2C SWT1 TAC1 TBL1XR1 TET1 TEX15 TFPI2 TGFBR3 TIMP3 TMED9 TMEM131L TMEM225B TMT1A TMT1B TNFRSF12A TNIK TOMM20L TPM4 TRERF1 TRIB1 TRMT1L TTF2 TUBB2A TUBB6 TUG1 UNC5C USP28 USP40 VASN VCAN VDR VIP VPS39 WDHD1 WDR47 WNT5A YAP1 YRDC YTHDC2 ZBED8 ZC3H6 ZCCHC12 ZDBF2 ZFHX4 ZFP14 ZFP36L2 ZFP62 ZIC2 ZMYM3 ZNF165 ZNF19 ZNF260 ZNF283 ZNF362 ZNF429 ZNF430 ZNF462 ZNF512 ZNF585B ZNF608 ZNF611 ZNF618 ZNF708 ZNF766 ZNF827 ZNF91 ZSCAN23 ZSCAN30 ZSWIM6 ZSWIM7 ZXDA
Column: pnas.2308960121.sd01.xlsx-S1-Dataset_S1_PROKR1-indued_differentially_expressed_genes

Genes (16): CSRNP1 EGR1 EPHA2 GPAT3 IL6R JUNB NR4A1 NR4A2 NR4A3 NRARP RELT SDC4 SERTAD1 SLC19A2 SPRY4 TNFRSF12A
Column: pnas.2308960121.sd02.xlsx-S2-Dataset_S2_Exercise-responsive_gene_set_for_meta-analysis

Paper: PMC10823220
